Paper: PMC6805718
Source: Rummagene, which extracts columns of genes from supplementary tables. Genes are given as human symbols even where the study used another organism, and not in the table's order.

Column: fped-07-00404.nxml--Gene
Caption: factors. The genes currently known to be associated with nephrotic syndrome are listed in **Table 2**  Monogenic causes of steroid resistant nephrotic syndromeSLIT DIAPHRAGM-ASSOCIATED PROTEINSCD2APCRB2FAT1KIRREL2NPHS1NPHS2PLCE1TRPC6ACTIN CYTOSKELETON PROTEINSACTN4ANLNARHGAP24ARHGDIACUBNEMP2INF2KANK1KANK2KANK4MAGI2MYH9MYO1EPODXLPTPROSYNPOMITOCHONDRIAL PROTEINSADCK4COQ2COQ6MTTL1PDSS2GBM AND ADHESION PROTEINSCD151COL4A3COL4A4COL4A5EXT1ITGA3ITGB4LAMA5LAMB2NUCLEAR PROTEINS AND TRANSCRIPTION FACTORSE2F3LMNALMX1BMAFBNUP93NUP107NUP205NXF5PAX2SMARCL1WDR73WT1XPO5METABOLIC, LYSOSOMAL, ENDOCYTIC, AND CYTOSOLIC PROTEINSALG1CFHDGKEPMM2SCARB2SGPL1TTC21BZMPSTE24
Genes (57): ANLN, NUP205, ALG1, MYH9, ARHGDIA, KANK1, PAX2, COQ2, DGKE, WT1, EXT1, TRPC6, PDSS2, SCARB2, ITGB4, KANK2, ARHGAP24, LMNA, COL4A5, TTC21B, CRB2, NUP93, PLCE1, E2F3, CD151, MYO1E, NUP107, NPHS2, COQ6, LAMB2, MAFB, ITGA3, CUBN, FAT1, XPO5, COL4A4, PODXL, WDR73, ACTN4, COQ8B, SYNPO, SGPL1, LMX1B, KANK4, CFH, NPHS1, LAMA5, MAGI2, EMP2, INF2, ZMPSTE24, KIRREL2, PTPRO, COL4A3, PMM2, CD2AP, SS18
